Paper: PMC8520530 (part 2 of 2)
Source: Rummagene, which extracts columns of genes from supplementary tables. Genes are given as human symbols even where the study used another organism, and not in the table's order.

Column: 41420_2021_687_MOESM3_ESM.xlsx-Level6-Unnamed_3
Caption: of 9 time-ordered levels (denoted L1–L9). As shown in Fig. 2A and Supplementary Table **S2**  Supplementary Table S2
Genes (184): ABCC4 ACKR3 ACTB ACTG1 ADAM9 ADAMTS14 ADIPOR2 AEN AHCTF1 AKT1 AP2A1 AP3B1 ARHGAP21 ARHGDIA ARL4A ASPNAT ATF5 ATG16L1 B3GNT5 BACE2 BCL3 C1orf115 C3orf38 C6orf132 CA13 CANX CCNF CD81 CDK2AP1 CDK2AP2 CDK6 CDKN1A CHDH COL4A2 CTSD CXCL12 DAD1 DAG1 DAZAP2 DDOST DDX54 DNAJB9 DNM2 DVL1 E2F3 E2F4 EIF4G1 EIF4G3 ELOC ELOVL5 FGFRL1 FTSJ1 FZD3 GOLGA4 GOLPH3 GPC4 GPR27 GRAMD4 GRID1 HADHB HEATR1 HNRNPDL HNRNPF HSPA8 HTATIP2 IFNGR2 IGF1 IL1R1 IL4R INSIG1 ITSN2 KANK2 KCNK6 KDELR1 KLRD1 LAMTOR1 LRRC59 MAFG MANF MAP1B MAPKAPK2 ME1 MED8 MEIS1 MESD MET MLXIP MRPS9 MYDGF MYO1B NAE1 NAP1L1 NCK2 NLGN2 NLN NPLOC4 NPM1 NRBF2 NUP93 OSMR P4HB PFN1 PFN2 PGBD4 PGM3 PIKFYVE PLAAT3 PLCL1 PLCXD2 PLIN2 PNP PODXL2 PPARG PPIB PPIP5K2 PPRC1 PREX1 PRMT5 PSMB3 PSMB5 PSME3 PTMA RAB1A RAB5A RAB5C RAC1 RAI14 RANBP1 RDH10 RFC2 RNF19B RNF26 RNF41 RPL22L1 RPS15A SAE1 SEH1L SERPINH1 SGK1 SH3GLB1 SIGMAR1 SIX4 SKIDA1 SLC1A5 SLC25A44 SLC38A1 SLC6A6 SLC9B2 SOD2 SPINDOC STIP1 STK24 STRIP2 TAP1 TBL1XR1 TBX20 TES TGFBR2 THY1 TKT TMED10 TMEM164 TMEM165 TMEM45A TNFAIP1 TNFRSF10B TP53 TP53I11 TPPP TRMT5 TUB UBE2T USP32 UST VMA21 VPS33A XPOT YARS1 YIPF1 ZBTB18 ZNF467 ZNF787 ZSCAN29 ZWINT

Column: 41420_2021_687_MOESM3_ESM.xlsx-Level7-Unnamed_3
Caption: of 9 time-ordered levels (denoted L1–L9). As shown in Fig. 2A and Supplementary Table **S2**  Supplementary Table S2
Genes (130): AKTIP ALCAM ARPC5 ATF5 ATL2 AVEN BCL6 BID BTRC C1QTNF1 CAPZB CASP4 CCDC71L CDC7 CEBPB CENPF CERK CHEK2 CISH CMIP CNIH4 COQ8A CPSF4 CRYZ CTPS1 CTSD CUTA CXCL9 DBF4 DCUN1D3 DYNLT3 ELL2 FAAH FOSL2 GLMP GNL2 GPX3 GRB2 GTF2E2 GUCD1 HDDC3 HIGD2A HILPDA HIP1R HM13 HOXB3 HROB HSD11B1 HUS1 IFITM1 ITGB3 KBTBD6 KCMF1 KCNK1 KREMEN1 LPAR5 LPIN1 LYAR LYPLA1 MAPKAPK2 MATCAP2 MCTS1 MEGF9 MKNK2 MRPL18 NACC2 NAT1 NDC80 NLN OSBPL11 P3H4 P4HB PAG1 PDE11A PGAM1 PLEKHO2 PLIN3 PLPP1 PLPP3 PMM2 POLR1D PPIB PSMB1 PSMD14 PTGFR PTPRK PTRHD1 QSOX1 RAB27A RABGAP1L RAPGEF6 RASSF5 RHOA RNF6 ROM1 RPE RPS26 RRP7A RUNX1 RWDD4 S100A16 SDAD1 SDF2L1 SF3B5 SFI1 SFRP1 SH3BGRL3 SH3BP5 SIX4 SLC25A13 SLC50A1 SLC7A2 SLC7A5 SSR3 STAT1 STEAP4 TAF4B TIMM17A TKT TMEM181 TRAF4 TRMT6 TSC22D1 TTC39C TTPAL TUB VSIR YARS1 ZDHHC9 ZRANB3

Column: 41420_2021_687_MOESM3_ESM.xlsx-Level8-Unnamed_3
Caption: of 9 time-ordered levels (denoted L1–L9). As shown in Fig. 2A and Supplementary Table **S2**  Supplementary Table S2
Genes (8): ABCB1 ALDOA ELL2 FZD3 ITGA6 LYPLA1 TTPAL ZDHHC9

Column: 41420_2021_687_MOESM2_ESM.xlsx-Dysregulated_LMM-CTs_in_ICM-Unnamed_2
Caption: of 107 lncRNAs, 96 miRNAs, and 727 mRNAs in DCM were identified (Supplementary Table **S1**)  Supplementary Table S1
Genes (671): ABCA3 ABL2 ABLIM1 ACBD5 ACP6 ACTC1 ACTG1 ACTR1A ACTR2 ACVR2B ADAR ADARB1 ADAT1 ADIPOR1 ADIPOR2 AGPAT3 AHCTF1 AHCYL1 AHNAK AHSA1 AK6 AKAP5 AKAP9 AKR1C2 AKR1C3 ALDH2 ALMS1 ALPK3 ANK3 ANKRD28 ANKRD33B APAF1 AQP3 ARF1 ARF4 ARF6 ARFGEF1 ARHGAP42 ARMC8 ARMCX1 ARNT2 ASAP1 ASB16 ASB6 ASPNAT ATF4 ATF7 ATG2A ATP13A3 ATP2A2 ATP6V0A1 ATP8A1 AVEN AVL9 BACE2 BAG1 BCAT1 BCL2L2 BCOR BEND3 BICD2 BID BLCAP BLOC1S3 BLTP1 BLTP2 BMI1 BMPR2 BPTF BRD2 BROX C11orf24 C1QTNF6 C1orf35 C21orf91 C3orf18 C6orf132 CAD CAND1 CANX CAPN5 CASP3 CASP4 CAV2 CCAR1 CCDC28A CCDC59 CCDC90B CCDC9B CCND1 CCND2 CCNF CDC27 CDC40 CDC42 CDIPT CDK4 CDK5R1 CDKN1A CDKN1B CDYL2 CELF1 CENPP CFAP263 CGNL1 CHD3 CHD4 CHGB CKB CLASP1 CLCN3 CLIC3 CLIC4 CLOCK CLSTN1 CNN3 CNOT12 CNPPD1 COPA COPS3 COX20 CPT1A CRCP CREB1 CREB3L1 CREB3L2 CREBL2 CS CSRP1 CSTF2T CTDP1 CTR9 CTSD CUX1 CXCL12 DAXX DCAF10 DCAF7 DCTN6 DDA1 DDR1 DDX46 DENND4A DENND4B DERA DNA2 DNAL4 DNM2 DST DTX3L DUSP1 DVL1 DVL3 DYNLL1 DYRK3 E2F3 ECPAS EEF2 EFNB2 EFTUD2 EHD2 EIF2AK4 EIF2B3 EIF3A EIF3E EIF3I EIF4B EIF4EBP2 EIF4G1 ELAC2 EMC2 EMSY ENO1 ENPP2 ENTPD7 EPRS1 EPS15 ERCC2 ERCC6 ERGIC2 ERICH1 ETS1 ETV3 EWSR1 EXOSC6 EYA1 EZR FAM120A FAM171A2 FBXO11 FERMT2 FGF2 FGF7 FHIP1A FHL1 FITM2 FLOT1 FNIP2 FOXC1 FOXK2 FUBP1 FXR1 GAPVD1 GAREM1 GBP3 GDE1 GDF11 GGCT GLI3 GLS GLYR1 GMDS GPR137 GPR75 GPX3 GRB10 GRSF1 GSPT1 GTF3C4 GXYLT1 H2AX HACL2 HADHB HDLBP HEATR1 HECTD1 HECTD2 HERC4 HIF1A HIGD2A HMGA1 HMOX2 HNRNPC HPN HSP90AB1 HSPA8 HYCC2 ICE1 IFNLR1 IFT122 IFT54 IGF2R IKBKE IL17RB IL17RC IL1R1 IL7R ILRUN INPPL1 INSR IPO7 IQCJ-SCHIP1 ISCA1 ISG20L2 ISYNA1 ITCH ITGA2 ITGA6 ITGA8 ITSN2 IVNS1ABP JADE3 JAK1 JOSD1 KARS1 KBTBD2 KBTBD6 KCNAB3 KCNJ8 KCTD15 KHDRBS1 KIAA0513 KIF21A KIF3B KIT KLHDC10 KLRD1 LAMA2 LARP4B LENG8 LEPROT LIG4 LMNB1 LONP2 LOXL2 LPCAT1 LPCAT3 LPGAT1 LPL LRSAM1 LTN1 LXN LZIC LZTS2 M6PR MAML3 MAP1A MAP2K4 MAP3K3 MAP3K4 MAP3K9 MAP4 MAP6 MAP7D3 MAPKAPK5 MAPRE1 MARK1 MARVELD1 MAST4 MAT2A MCAM MCM6 MCRIP1 MCRIP2 MCTS1 MDN1 MED1 MET METTL2B MFF MGAT4B MIA3 MINPP1 MKLN1 MLF2 MLXIP MMGT1 MMUT MRNIP MRPS9 MSH6 MSL2 MSRB2 MTCL2 MTDH MTF1 MTRF1 MTURN MTUS1 MYEF2 MYH14 MYL12A MYO1C MYO5B NAA10 NAA15 NAA40 NAA50 NAB2 NACC2 NAXE NCAPD2 NCK2 NCR3LG1 NDFIP1 NEBL NEK8 NEU1 NFAT5 NFE2L1 NFE2L2 NHLRC3 NNT NOP58 NPDC1 NPEPPS NR2F1 NR2F6 NR6A1 NRP2 NSMF NSUN5 NTN4 NUDT19 NUFIP2 NUP188 NUP205 NUP43 OPTN OSBPL10 OSBPL8 OSR1 OTUD3 OTUD4 PABPC1 PACS1 PACS2 PAN2 PANK3 PAQR4 PARP1 PARVB PBX3 PCBP2 PCDH1 PCGF3 PCSK6 PDE10A PDLIM5 PDXK PDZD8 PEBP1 PEF1 PEG10 PFKFB2 PGBD4 PGM1 PHACTR4 PHC2 PHF1 PHLDA1 PHOSPHO2 PICALM PIGQ PILRB PKN2 PLAU PLEKHB2 PLEKHH1 PLIN2 PLPP3 PNP PNRC2 PODXL POFUT4 POLR3D POMP PPM1A PPP1R10 PPP1R12C PPP1R9B PPP2R2A PPP4R2 PPP6C PPRC1 PRDX6 PREX1 PRKAA1 PRKCSH PRKRA PROSER1 PRRC2B PRRG1 PSMB3 PSMB5 PSMD7 PSRC1 PTDSS2 PTEN PTER PTGFR PTPRF PTPRU PURB PWWP2A QPCTL QSER1 RAB23 RAB32 RAD17 RAI14 RALGAPA2 RALGAPB RAPGEF1 RARG RASAL2 RBCK1 RBM12B RBM3 RBM6 RDH11 RDX RIF1 RNF19B RNF26 RNF41 RNF6 RNMT ROCK2 RPL12 RPP25 RPS15A RPS2 RRM2B RTP4 RTRAF SACS SAE1 SAMD8 SAMTOR SAR1A SCAMP3 SCAND1 SCARA3 SCD SCMH1 SCRIB SEC22C SEC23A SEC24A SECISBP2L SELENOF SELENOI SERPINE2 SERPINH1 SERPINI1 SF3B4 SFXN1 SGPL1 SGTB SH3PXD2A SH3RF1 SIK2 SIX4 SKIC3 SKIDA1 SLC11A2 SLC12A7 SLC1A4 SLC1A5 SLC20A2 SLC35D1 SLC35F6 SLC39A6 SLC44A1 SLC44A2 SLC46A3 SLC9A6 SMC1A SMC4 SMIM13 SND1 SOBP SOCS7 SOD2 SOX11 SPARC SRCIN1 SRD5A1 SRSF2 SSR3 SSX2IP ST3GAL6 STAG1 STAMBP STAT1 STAT2 STEAP4 STK40 STMN1 STN1 STRBP STRIP2 STX6 SUCO SUZ12 TAB3 TAF1A TAGLN TANGO6 TAOK2 TBC1D20 TBC1D22B TBX20 TCF3 TGFBR2 TGIF2 TIMM50 TIMP2 TIPIN TJP1 TLCD3A TLCD5 TM2D2 TMED10 TMED9 TMEM106B TMEM117 TMEM127 TMEM134 TMEM245 TMOD2 TMUB1 TNFRSF11B TNK2 TNPO2 TNRC18 TNRC6A TOP1 TP53 TRAF7 TRAM1 TRAM2 TRAPPC10 TRIM41 TRIM44 TRIP10 TRO TSPYL1 TSR1 TTF2 TTLL12 TTLL7 TTPAL TUBA1A TUBB TUBB4B TXLNA UBA1 UBAP2L UBE2J1 UBE2K UBE2V1 UBE2W UBE4A UBR4 UBXN2A UGCG UGGT1 UHMK1 UPF1 UQCRC1 USP32 USP37 VAMP3 VANGL1 VANGL2 VAV3 VGLL4 VLDLR VPS13B VPS16 VPS33A WDFY3 WDR73 WDR82 WEE1 WNT5A WWC2 XPC XPO5 YIPF6 YLPM1 YTHDF1 YWHAQ YY1AP1 ZBTB33 ZBTB43 ZBTB47 ZBTB5 ZC3H15 ZCCHC3 ZDHHC9 ZFP36L1 ZFP69B ZMPSTE24 ZMYM4 ZNF121 ZNF24 ZNF317 ZNF32 ZNF337 ZNF512B ZNF532 ZNF551 ZNF638 ZNF644 ZNF652 ZNF675 ZNF800 ZNF91

Column: 41420_2021_687_MOESM2_ESM.xlsx-Dysregulated_LMM-CTs_in_DCM-Unnamed_2
Caption: of 107 lncRNAs, 96 miRNAs, and 727 mRNAs in DCM were identified (Supplementary Table **S1**)  Supplementary Table S1
Genes (725): ABCA3 ABCB1 ABCC4 ABL2 ACACA ACBD3 ACBD5 ACVR2B ADAM9 ADAR ADAT1 ADCY7 ADGRB2 AFG2A AGPAT3 AGPAT5 AHCTF1 AHCYL1 AHNAK AHSA1 AIRIM AK6 AKAP5 AKT1 AKT2 ALDH18A1 ALPK3 ANK3 ANKHD1-EIF4EBP3 ANKRD28 ANKRD33B ANKRD40 ANKRD50 ANKRD52 AP1AR APAF1 APLP2 AQP3 AQR ARCN1 ARG2 ARHGDIA ARHGEF12 ARHGEF7 ARIH1 ARL4A ARL8A ARMC8 ARSJ ASB16 ASB6 ASCC3 ASPNAT ATF4 ATF7 ATG3 ATP13A3 ATP2A2 ATP6V0A1 ATXN7L3B B3GNT5 BACE2 BAG1 BAG6 BAMBI BBIP1 BCAT1 BCL2 BCL9L BCOR BCORL1 BCR BEND3 BLOC1S3 BLTP2 BLZF1 BMP2 BMPR2 C11orf24 C1QTNF1 C1orf105 C1orf115 C2orf69 C5orf24 C6orf132 CA13 CAPN15 CASP2 CAVIN1 CCDC47 CCDC59 CCDC9B CCNB1 CCND2 CCNF CCT7 CD55 CDC27 CDC40 CDK12 CDK16 CDK2AP2 CDK4 CDK5R1 CDK6 CDKN1A CDR2 CELF1 CENPF CEP43 CEP89 CERT1 CFAP263 CHDH CHST7 CHURC1 CLASP1 CLCN5 CLIC3 CLIC4 CLOCK CNIH1 CNKSR3 CNN3 CNPPD1 COL4A2 COPA COPS3 COQ9 CPSF6 CPT1A CRCP CREB1 CREB3L1 CRTC3 CSGALNACT1 CTNNB1 CTNND1 CTPS1 CTSD CUX1 CXCL9 CYB5B CYP2U1 DAG1 DCAF7 DCP1A DCTPP1 DDX21 DIAPH1 DIAPH2 DNAJC9 DNAL1 DNM2 DNMT3A DTX3L DUSP1 DVL1 DYNLL1 DYSF E2F3 ECPAS EFCAB11 EFNB2 EHBP1 EIF2S3 EIF3A EIF3C EIF4G1 EIF4G2 EIF4G3 EIF4H EIF5AL1 ELAC2 ELAVL1 ELL2 ELOC EMC10 ENTPD7 ERAP1 ERBB4 ERBIN ERCC2 ERCC6 ERLIN1 ETV1 EXOG EZR FAF2 FAM171A2 FASN FBRSL1 FBXO45 FERMT2 FERRY3 FGF2 FGFRL1 FHL1 FHOD3 FLOT1 FOXK2 FOXN3 FZD1 G3BP1 GADD45G GALNT10 GALNT11 GALNT7 GBP3 GDE1 GDF11 GFPT1 GGCT GGNBP2 GLS GLYR1 GMPS GNL1 GNL3L GOLPH3 GPN3 GPR137B GPR75 GPX3 GRID1 GRSF1 GSPT1 GUCD1 HACE1 HADHB HDDC3 HDGF HEATR1 HECTD1 HECTD4 HERC1 HIPK1 HMG20A HNRNPC HNRNPR HNRNPU HPN HROB HSP90AA1 HSP90AB1 HSPA12A HSPA8 HSPD1 HUWE1 HYAL1 HYCC2 ICE1 IDH3A IFNAR1 IFNGR2 IFNLR1 IFT54 IFT56 IGF1 IGF2 IGF2R IL17RB IL17RC IL1R1 IL4R IL7R ILRUN INCENP INPP5F INPPL1 INSR IPO7 ISOC1 ITCH ITGA2 ITGA6 ITGB1 ITPKB ITSN2 KANK2 KARS1 KATNBL1 KCNK1 KCNK6 KCTD15 KHDRBS1 KIAA0232 KIF13A KIF3B KIFBP KIFC3 KLHL18 KLHL24 KLRD1 KMT2D KMT5B KREMEN1 LACC1 LAMA2 LAMA5 LARP4B LCOR LENG8 LMNB1 LPCAT1 LPCAT3 LPL LPP LRRC59 LRRC8D LRSAM1 LTAP1 LXN MAML3 MAP1B MAP3K3 MAP3K7 MAP3K9 MAP4 MAP6 MAP7D3 MCAM MCM3 MCMBP MED1 MED13 MEIS1 MESD MET METTL22 MEX3B MFF MFHAS1 MIA3 MIER3 MINPP1 MKNK2 MLH3 MLXIP MMUT MOB1A MRPL18 MRPS18B MRPS9 MSH6 MSN MTDH MTF1 MTIF2 MTRF1 MTURN MYADM MYDGF MYEF2 MYL12A MYO1B MYO1C MYO1D MYO5B MYSM1 NAA15 NAA50 NACA NACC2 NAMPT NARS1 NAV1 NAXE NCAPD2 NCK2 NCOR1 NCR3LG1 NDC80 NDUFA13 NELFE NFE2L2 NFIB NFIC NISCH NLN NMT1 NPEPPS NPNT NR2F1 NR2F6 NRP1 NRP2 NSD1 NSF NTN4 NUDT19 NUP155 NUP188 NUP205 NUP210 NUP93 NUP98 NXN OPTN ORMDL3 OSMR OSR1 OTUD4 OTUD6B PAIP2 PANK3 PARD6B PARD6G PARP1 PARP16 PARVA PAXBP1 PCBD1 PCBP2 PCDH1 PCDHB14 PCGF3 PCSK6 PDE10A PDE11A PDE4DIP PDGFB PDLIM5 PDXK PDZD8 PFKFB2 PGM1 PHLDB2 PIGF PILRB PIP5K1A PISD PLAAT3 PLCL1 PLCXD2 PLEKHA3 PLEKHB2 PLEKHH1 PLIN2 PLIN3 PLPP3 PLXNA1 PMM2 PNMA1 PNPLA2 POFUT4 POLD1 POMP PPARA PPFIBP1 PPIH PPP1CC PPP1R10 PPP4R2 PPP6C PRCC PREB PRKACB PRKCSH PRKCZ PRKDC PRKRA PRR3 PSMA6 PSMB5 PSMD7 PSME3 PSMG1 PTER PTGFR PTGR3 PTP4A2 PTPRF PURB QPCTL QSOX1 R3HDM2 RAB11B RAB22A RAB23 RABL6 RAD17 RAD50 RAI14 RALGAPB RANGAP1 RAP2C RARG RBCK1 RBM12B RBM15B RBM38 RBMXL1 RCC2 RDH10 RDH11 RDX REV3L RFC2 RLIM RNF122 RNF19B RNF24 RNF40 RNF41 RNMT ROCK1 RPL22L1 RPRD1B RPS26 RPUSD2 RSKR RSPRY1 RTP4 RUFY2 RUNDC1 SACS SAMD5 SAMD8 SAMTOR SCAF1 SCARA3 SCD SCMH1 SCYL3 SEC24A SELENOI SELENON SELENOS SERPINI1 SF3B3 SGK1 SGPL1 SH3GLB1 SH3KBP1 SH3PXD2A SHISA5 SIK2 SIKE1 SIX4 SKIDA1 SLC11A2 SLC12A7 SLC1A4 SLC1A5 SLC20A2 SLC22A23 SLC31A1 SLC35A4 SLC35F6 SLC39A10 SLC39A9 SLC46A3 SLC5A6 SLC6A6 SLC9A6 SLC9B2 SLF2 SLK SLU7 SMAD2 SMC1A SMIM13 SMURF2 SND1 SNN SOBP SOCS5 SOCS7 SOD2 SOX4 SP140L SPEN SPRY4 SPTBN1 SPTLC2 SSR1 SSR3 ST6GAL1 STAT1 STAT2 STAT4 STAU1 STEAP4 STK24 STRIP2 STRN4 STS SUCO SULT1A2 SVIL SYT11 TAF1A TAOK2 TAP1 TAPBP TASOR2 TBC1D20 TBCB TBCEL TBPL1 TCEAL1 TDP2 TEAD1 TES TGFBR2 TGIF2 TGOLN2 THY1 TIMM13 TIMM17A TIMM50 TJP1 TLCD3A TLN1 TM2D2 TM7SF3 TMBIM6 TMED10 TMED2 TMEM117 TMEM127 TMEM131L TMEM134 TMEM167A TMEM33 TMEM41A TMEM45A TMEM97 TMTC3 TMUB1 TNFAIP1 TNFRSF11B TNIK TNPO1 TNRC6B TP53 TP53BP1 TPM3 TRIM24 TRIM37 TRIM41 TRIM44 TRIM68 TRIP10 TRMT61B TSPYL1 TSPYL4 TTC13 TTC33 TTF2 TUBB TUBB4B TULP4 TXLNA TXLNG TXNDC15 TXNRD1 UBA1 UBAP1 UBAP2L UBE2G1 UBE2V1 UBE2W UBE3C UBE4A UBR4 UBTF UHMK1 UNC119B UPF1 UQCRC1 UQCRQ USP9X VAMP2 VANGL1 VCP VGLL4 VLDLR VPS33A VWA1 WAC WDR4 WDR6 WEE1 WNT5A WWC2 WWC3 YIPF6 YLPM1 YTHDF1 ZBED3 ZBTB43 ZBTB47 ZBTB5 ZBTB6 ZC3H4 ZDHHC5 ZDHHC9 ZFHX3 ZFP69B ZHX1 ZHX2 ZMPSTE24 ZMYND11 ZNF138 ZNF146 ZNF148 ZNF184 ZNF217 ZNF318 ZNF32 ZNF337 ZNF354A ZNF385A ZNF512B ZNF543 ZNF551 ZNF583 ZNF605 ZNF675 ZNF678 ZNF84 ZSWIM1 ZSWIM3
